Source: Rummagene, which extracts columns of genes from supplementary tables. Genes are given as human symbols even where the study used another organism, and not in the table's order.

Genes (22): ARFGEF1, ARL13B, ATRX, DUSP5, F2RL2, IPO7, IPO9, KDR, KLF2, MYH10, RAD50, RIF1, RRM2B, SEMA6D, SH3KBP1, STAU1, TLR1, TLR3, TLR4, TLR7, TRPC7, TTF1
Column: jcdd-08-00032.nxml--Study
Caption: shear responsive genes as well as toxicity responsive genes. These findings are summarized in **Table 2**  Summary of chemical interventions and the genes they up/down-regulate in the embryonic chick specific heart regions[62]KLF2ET-1[63][60][66]VEGFR2[67]MYH10SEMA6DARFGEF1ARL13BSH3KBP1PAR-3TTF1RIF1RINZFRAD50RRM2BASKATRXDUSPSTAUTRPC7IPO9IPO7[69]IFN-γTLR1TLR3TLR4TLR7

Paper: PMC8065436
